Paper: PMC6548416
Source: Rummagene, which extracts columns of genes from supplementary tables. Genes are given as human symbols even where the study used another organism, and not in the table's order.

Column: 41538_2017_2_MOESM1_ESM.xlsx-Sheet1-Unnamed_1
Caption: network activity for proper neuronal function.88 Interestingly, many of the transcription factors (e.g., CREB, Elk**1**)  Supplemental Table 1
Genes (29): AKT1 CDH1 CSK DAG1 DOK2 EGF EGFR EPS8 GAB1 GRB2 MAP2K4 MAP3K1 MAPK3 MAPK8 MDM2 NFKB1 PAK1 PRRT2 PTK2 PXN RHOD RPS6KB1 SHC1 STAT1 STAT3 TP53 USP6NL XIAP XYLT2

Column: 41538_2017_2_MOESM1_ESM.xlsx-Sheet1-Unnamed_2
Caption: network activity for proper neuronal function.88 Interestingly, many of the transcription factors (e.g., CREB, Elk**1**)  Supplemental Table 1
Genes (35): AKT1 AKT1S1 AR BAD CDC37 CDKN1A CHEK1 CREB1 EIF4EBP1 FOXO1 GAB1 GAB2 HSP90AA1 ILK IRS1 JAK1 MAP3K5 MAPK8IP1 MDM2 NCF1 NOS3 PDE3B PFKFB3 PFKM PTEN PTK2 PTPA PXN SYK THEM4 TSC1 TSC2 WNK1 YAP1 YWHAQ

Column: 41538_2017_2_MOESM1_ESM.xlsx-Sheet1-Unnamed_8
Caption: network activity for proper neuronal function.88 Interestingly, many of the transcription factors (e.g., CREB, Elk**1**)  Supplemental Table 1
Genes (30): AKT1 ASAH1 ATF1 BRF1 CHUK CREB1 DUSP3 ESR1 GRB2 HMGN1 KSR1 LAT MAP2K1 MAP3K1 MAPK3 NFKBIA PAK1 PRRT2 PTK2 PTK2B RPS6KA5 SHC1 SNRPE SRF STAT1 STAT3 TP53 UBTF XYLT2 ZAP70

Column: 41538_2017_2_MOESM1_ESM.xlsx-Sheet1-Unnamed_13
Caption: network activity for proper neuronal function.88 Interestingly, many of the transcription factors (e.g., CREB, Elk**1**)  Supplemental Table 1
Genes (32): AIFM1 AKT1 APAF1 ATM BAD BAK1 BAX BCL2 BCL2L11 BID BIRC2 CAD CDKN2A CFLAR DAPK3 DFFA FADD FASLG HTRA2 MDM2 NFASC PMAIP1 PML PPIF PRRT2 RPS6KA1 TNF TNFRSF1A TP53 TRADD TRAF2 VDAC1

Column: 41538_2017_2_MOESM1_ESM.xlsx-Sheet1-Unnamed_19
Caption: network activity for proper neuronal function.88 Interestingly, many of the transcription factors (e.g., CREB, Elk**1**)  Supplemental Table 1
Genes (17): AHR AHRR AIP ARNT CREB1 EP300 ESR1 GTF2B NCOA2 NCOA7 NCOR2 NEDD8 NR2F1 NRIP1 PAH SMARCA4 TBP

Column: 41538_2017_2_MOESM1_ESM.xlsx-Sheet1-Unnamed_27
Caption: network activity for proper neuronal function.88 Interestingly, many of the transcription factors (e.g., CREB, Elk**1**)  Supplemental Table 1
Genes (74): AKT1 ALOX12B ALOX15B ALOX5 CDIPT CYP2C8 CYP2J2 CYP4F11 CYP4F2 CYP4F22 CYP4F3 CYTH3 DAGLA DGKE EPHX2 FABP7 IMPA1 IMPA2 INPP1 INPP4A INPP5A INPPL1 IP6K1 IPMK IPPK ISYNA1 ITPK1 ITPKB LPCAT3 LPCAT4 MINPP1 MTM1 MTMR14 OCRL PI4K2A PI4KB PIK3C2A PIK3C2B PIK3C3 PIK3CB PIK3R1 PIK3R2 PIK3R3 PIK3R4 PIP4K2A PIP4P1 PIP5K1A PIP5K1C PLA2G2D PLA2G2F PLA2G4A PLA2G4B PLA2G4C PLA2G4F PLCB1 PLCD1 PNPLA6 PNPLA7 PNPLA8 PRKCA PRKCD PTEN PTGES PTGES2 PTGES3 PTGS1 PTGS2 SACM1L SLC2A13 SLC5A3 SYNJ1 SYNJ2 TBXAS1 TFAP2D

Column: 41538_2017_2_MOESM1_ESM.xlsx-Sheet1-Unnamed_29
Caption: network activity for proper neuronal function.88 Interestingly, many of the transcription factors (e.g., CREB, Elk**1**)  Supplemental Table 1
Genes (12): APAF1 BID CFLAR CRABP1 DAP3 EFNA5 FADD IFNA1 MTG1 TNFRSF10A TNFRSF10B TNFSF10

Column: 41538_2017_2_MOESM1_ESM.xlsx-Sheet1-Unnamed_33
Caption: network activity for proper neuronal function.88 Interestingly, many of the transcription factors (e.g., CREB, Elk**1**)  Supplemental Table 1
Genes (10): DNMT1 DNMT3A DNMT3B HDAC1 HDAC2 MBD2 MBD3 MECP2 SAP18 SMARCA4
